Paper: PMC8080343
Gene lists read by software from the paper's tables and supplementary files (Rummagene). Names were converted to human gene symbols, whatever the organism studied; row order is not kept.

Column: 13047_2021_475_MOESM1_ESM.docx-0-CINAHL_EBSCOhost; 13047_2021_475_MOESM1_ESM.docx-1-MEDLINE_EBSCOhost
Caption: systematically searched by the first reviewer (B.K.) for studies published from database inception until **1**  Additional file 1. Database search strategy
Genes (14): PSMD1, RPS13, RPS15, RPS16, RPS17, RPS18, RPS19, RPS20, RPS21, RPS23, RPS24, RPS25, RPS26, RPS5
